Paper: PMC3126818
Gene lists read by software from the paper's tables and supplementary files (Rummagene). Names were converted to human gene symbols, whatever the organism studied; row order is not kept.

Column: pone.0021553.s008.xlsx-Table_S7-Table_S5_A_list_of_loci_with_lineage-specific_ZNF_domain_composition
Caption: Such mutations were not found in any human and only in three chimpanzee pseudogenes (**Table S5**)  A list of loci with lineage-specific ZNF domain composition. (XLSX)  Click here for additional data file
Genes (8): SALL1 ZBTB41 ZBTB47 ZBTB7B ZNF214 ZNF470 ZNF493 ZNF534

Column: pone.0021553.s008.xlsx-Table_S7-Unnamed_4
Genes (27): BCL6 GZF1 MYNN PATZ1 SALL3 ZBTB11 ZBTB17 ZBTB40 ZBTB41 ZBTB47 ZBTB49 ZBTB7A ZBTB7C ZNF124 ZNF418 ZNF486 ZNF521 ZNF534 ZNF540 ZNF57 ZNF594 ZNF710 ZNF714 ZNF74 ZNF778 ZNF792 ZNF91

Column: pone.0021553.s008.xlsx-Table_S7-Unnamed_5
Genes (66): GLI4 MZF1 PEG3 ZBTB21 ZBTB45 ZFP2 ZFP30 ZIK1 ZNF121 ZNF132 ZNF141 ZNF154 ZNF16 ZNF17 ZNF174 ZNF184 ZNF195 ZNF250 ZNF256 ZNF26 ZNF263 ZNF275 ZNF334 ZNF343 ZNF35 ZNF383 ZNF391 ZNF397 ZNF436 ZNF445 ZNF480 ZNF483 ZNF501 ZNF525 ZNF528 ZNF530 ZNF544 ZNF547 ZNF563 ZNF578 ZNF595 ZNF599 ZNF605 ZNF639 ZNF676 ZNF681 ZNF684 ZNF688 ZNF7 ZNF700 ZNF71 ZNF721 ZNF726 ZNF75A ZNF77 ZNF780B ZNF782 ZNF79 ZNF791 ZNF81 ZNF845 ZNF850 ZNF878 ZNF879 ZNF91 ZSCAN12
